Source: Rummagene, which extracts columns of genes from supplementary tables. Genes are given as human symbols even where the study used another organism, and not in the table's order.

Genes (9): CD274, CD70, DLL3, ERBB2, FOLH1, GPC3, MUC1, ROBO1, TACSTD2
Column: 40164_2025_Article_633.nxml-Table_1-Target

Genes (8): CD19, CD274, CD33, ERBB2, FOLH1, MUC1, ROBO1, TNFRSF17
Column: 40164_2025_Article_633.nxml-Table_4-Target_antigen

Paper: PMC11951618
